Gene lists read by software from the paper's tables and supplementary files (Rummagene). Names were converted to human gene symbols, whatever the organism studied; row order is not kept.

Genes (10): GRIK1, SLX4, ZNF607, DCT, ROBO1, ADGRL2, PTPRD, CFTR, SNTG1, SGCD
Column: 1755-8794-4-18.nxml--Gene_Name
Caption: 2.71E-08, PTPRD (TGGATCCCGT, pSNP = 1.47E-06 vs. phaplotype = 4.62E-10), GRIK1 (GT, pSNP = 1.7**3**)  Summary of case-control analysis of haplotypes associated with paclitaxel responseGRIK1ROBO1SGCDPTPRDLPHN2

Genes (5): GRIK1, ADGRL2, PTPRD, ROBO1, SGCD
Column: 1755-8794-4-18.nxml--Gene

Paper: PMC3050680
